Paper: PMC9019688
Source: Rummagene, which extracts columns of genes from supplementary tables. Genes are given as human symbols even where the study used another organism, and not in the table's order.

Column: Table1.XLSX-GeneList-Symbol
Caption: Click here for additional data file
Genes (1375): IFNA1 CXCL8 PLTP ISG20L2 CD8B CTSS CASP3 PRLH LHB LGMN DAXX TLR1 TNFRSF17 TNFRSF10A CSHL1 CRIPTO3 TBK1 TINAGL1 IL36RN LOC102724971 PDGFD STC2 TNFRSF13C JAG1 HTR3A PSMD3 S100A7 LECT2 KIR3DL2 CRLF1 MBL2 IL4R MMP12 RBP1 CBLC CELA1 BST2 TGFBR2 NDRG1 MPL VAV1 SEMA5A RLN2 BMP8B NRTN IFNA6 CRLF3 GIPR LCK DEFB121 CD74 PDGFRA NUDT6 KIR2DS5 MAPK8 TNFRSF12A HLA-DQA2 PSMC2 DEFB123 LTBP2 ESRRG F2RL1 HGF HSPA1L NCK1 TNFRSF13B NR1I2 HLA-DRB1 LCN8 NOX1 IFNA10 RAF1 INHBA RABEP1 OPRM1 PI3 PTHLH CXCL12 BMP1 NR4A1 S100A6 KLRD1 RETNLB GHRH IGLL5 ACKR2 HSP90AA1 KLRC2 DDX17 PSMB8 SPAG11A KIR3DL3 CCR7 BID PLXNA1 IFNA21 IL2RA CCL4L2 CLDN4 LCN9 RSAD2 TMSB4Y IL23A FABP12 IL20RA IGH IAPP PDIA3 NFATC4 CREB1 BRAF GPR32 GRAP2 LTB IFNA7 PCSK2 AKT2 CRHR2 TEC CCL5 IL17RB MCHR1 PI15 SSTR5 SP1 VEGFD VEGFA UMODL1 VAV3 CD79B CCR4 CD79A ZC3HAV1 OASL PMP2 IGF1R CCL3L3 HLA-DRB3 IFNA14 DEFB4A NOX4 GHSR TNFRSF21 LCNL1 BIRC5 LTB4R2 CD72 ACVR1B AREG GNRHR PTH1R TLR8 RAC2 CD1D SOS2 BMP15 PSME2 CTF1 NPFF ORM2 S100Z TAFA1 SLPI IL1R1 VTN HTN1 C5AR2 B2M RARA HSPA2 NFYC GDNF S100A1 IFI30 DEFB105A ITK IL17RE RBP7 TUBB3 GRN CSK IREB2 TNFSF14 GDF2 BMPR1B PLCG1 CCL21 FPR1 NPR3 GPER1 MX1 CCL3L1 SDC3 FSHB GH2 GCG IFIH1 CIITA LTBP1 IL10 PPY BACH2 PDF FAM3C ITGAV PML ICOS CGB5 OSGIN1 NR1I3 IL7R SCG2 VIP FYN RBP4 LCP2 IL20RB DEFB110 FCN2 MDK TNFSF11 GDF7 CXCL6 STAT3 CCL7 GUCA2A PTGDS GHRL GKN1 FABP7 DEFB103A LGR4 NPPA FGF23 CAT IL1A OSTN KCNH2 LIF IL36B PNOC DUOX2 IKBKB MAP3K14 EDN2 MIF APOM R3HDML PSMD10 FLT3LG AP3B1 BMPR1A CXCL5 WFDC2 TYROBP CYBB HSPA8 CR2 PRF1 RFXAP TSHR C5AR1 PLCG2 VEGFB FLT4 CTSG CDH1 FGF9 NAMPT AZU1 NR3C1 DEFB135 LCN1 IL36A DUOX1 PLXNC1 ESR1 TNFRSF6B XCR1 QRFP GREM2 BPIFB1 NEDD4 APLN STAB2 IL6ST CXCR3 IL17F HLA-DPB1 TYK2 F2R DEFA4 PSME1 HLA-DPA1 ICAM1 IL23R FAM3D INSL6 PSMC3 HJV PGLYRP1 TGFB2 JAG2 CCL3 KLKB1 COLEC12 FGFRL1 CSF3R HSPA6 RAET1E CXCR2 PF4V1 PSMD2 IL12B BMPR2 PDGFRB SAA2 NRG4 PPIA CCL13 DEFB112 NOS2 UCN CCL27 AKT3 IL34 ACVR1C AVPR2 ACKR1 NTF4 DES MPO PRTN3 HLA-DOA FGF22 MIA CD70 TMSB15A DEFB126 PAK6 RXRG HFE LGR6 TAP2 LYN PAK1 HLA-G NFKBIE ACKR4 PDGFA CCN1 FGF5 BPIFA2 TRPC4AP NR1H4 BMP4 MR1 IL5 ITGB2 KIR2DL5A PROC CTSE BCL10 UCN2 SEMA6B NMBR IFNE PIK3R5 FAS PLAAT4 ARAF VIPR1 BPHL NFYB FGR UNC93B1 DEFA5 RNASEL ADRM1 TKFC IFNB1 SOD1 ARRB1 BCL3 IL36R LCN2 ADIPOR1 SEPTIN7 AGER RETN JAK2 VEGFC IL36G PPP3CC IL33R TAC1 PTGER4 MTNR1A LCN12 FGF20 PIK3R2 NGF CALCA PSMD13 FCGR2B ISG20 SOCS1 NMB IFNAR2 EGFR CCN2 CANX CCL17 HTR3E NR2C1 NODAL FSHR SEMA3E NR6A1 TNFRSF1B LTB4R NFKB1 IL16 ADAR S100B REG1A TNFSF13B FCGR3A C3AR1 RAET1G DEFB1 ADRB2 FLT3 AVPR1B FABP4 CD3E UTS2 S1PR2 TNFSF18 ULBP2 IRF3 DEFB107B AR ITGAL GDF3 CCR5 PLXNB2 GLP1R ISG15 PSMC5 CXCL1 APOD KIR2DL3 DEFA1 FGFR2 SHC1 LGR5 CGB2 NR2F2 FGF2 BPI JAK1 CST4 NRG2 BDNF IL22RA1 SLC29A3 CCL28 SEMA6C EPOR ANGPTL4 NRP2 DEFA3 PRLHR TOR2A TAPBPL C3 FABP6 HAMP EGF S100A12 MALT1 DEFB113 TNFRSF9 PDK1 DEFB131B KDR FGF14 HLA-A PTPRC ANGPTL3 TXK GLP2R GNLY HSPA1B ACVR2A IFNA13 NFATC1 KIR2DL4 FCER1G NPPC IL24 CXCL16 DEFB114 LTBP3 FGF6 RNASE7 IGF2R IL3 CTSB AVP IFNA16 IFNGR2 CHGA SH2D1A PLXNA2 GAST DEFB119 PGLYRP3 BMP5 GPHA2 RXFP1 SDC2 EREG FGF4 IL13RA2 S100A14 NR1H3 S100A7A EPO HSP90AB1 TAP1 PRKCQ SFTPD CD1C FGF8 RAC3 GRB2 CCL16 PTGS2 NFATC2 FGFR4 CD8A OSMR NOS1 LTBR TG ACVRL1 PROCR MAP2K2 BPIFB3 CGB1 IL12RB2 CD40LG TLR7 ANGPTL5 LBP AGTR1 RBP5 A2M HTR3C GALP GDF15 DEFB118 IL10RA PSMD5 PPP4C FGF12 TNFAIP3 NR5A2 PDGFRL TRIM5 FAM3B IL27RA HLA-DMA PIK3CD OLR1 DEFB125 PRKCA GFAP HLA-DQB1 CORT DCK IL17D CXCL10 MARCO IL18 FGF10 IL9 ACTA1 TNFSF15 IFNL3 NR4A3 NR2C2 APOH MUC4 MC3R CXCR6 NR2F6 SDC4 SEMA6A PGC PTGER3 ANGPTL2 ZYX ACKR3 EDN1 CRLF2 REG3G SERPINA3 LEAP2 PLXNB1 CXCL3 TGFB3 IL26 SEMA3C TNFRSF11A DEFB4B TNC LMBR1L HDGFL3 GDF5 IL31RA MASP2 SEMA4C CACYBP PLXNA3 RORA IL10RB DEFB107A SSTR1 JUND PMCH TMSB10 CD1B BPIFB4 TRIM22 TCHHL1 ELN IL22RA2 IL18RAP S100A9 PGLYRP2 LTBP4 FABP2 INS PSMD7 PSMC1 EDN3 IL4 S100A2 FIGNL2 CD19 HSPA4 MAPK3 AGRP PSME3 ADA2 FURIN SYTL1 SLC22A17 MLNR IL25 NTS HSPA1A CRHR1 FCGRT GRK2 CD86 CGB3 MMP9 ROBO1 GMFG FOS PTH2 TNFRSF10D SST VIM AMBN LEPR NFAT5 IFNLR1 TNFSF12 ECPAS CBLB IFNL1 DMBT1 PIK3CA TCF7L2 PLXND1 ALB CCN3 IGF1 CLCF1 NPPB SBDS INHA PYY FGF3 SEMA7A GPHB5 NDP APLNR RORC ANOS1 TAFA3 IL9R CCL11 LRSAM1 DEFB130B PTN IL13 KL SEMA4G TPT1 INHBE IGL OGN XCL1 TGFBR1 IL3RA GBP2 MC1R SHC4 TLR3 IL1R2 CHP2 CSRP1 PTGER1 ACO1 KITLG SCTR CRABP1 TLR4 IL21R TK2 INSL3 SEMG1 CCR3 IL11RA TAFA4 CD320 FGFR1 SEMA3A KRAS NPR1 KLRC4 IL15RA FGF19 PRLR BPIFB6 CCR10 GCGR ACVR2B MAPT IFNG IL17C SFTPA1 ANGPTL7 AEN CD48 MC4R ROBO2 NCR3 NR1D1 ADCYAP1R1 ADRB1 SEM1 BTC OXTR HTR3D STAT1 IL2RB TNFRSF4 DEFB128 PSMD6 HLA-C IFNA2 EPPIN NRG1 ENDOU DEFB130A MC2R GRP CDC42 CCR8 S100A11 GDF10 IDO1 CD14 GPI LTA VCAM1 TNFRSF14 SCT CCL8 RASGRP1 AMELX MCHR2 CCL1 BECN1 CCL20 TPM2 CALR PSMC4 RLN1 ANGPTL1 S100A8 HTR3B TNFRSF11B RFXANK DCD CCL4 PLA2G2A HLA-DRA CYSLTR2 TMSB15B SPINK5 DEFB116 FGA LTF PTGDR2 SLIT2 NPY ANXA6 TXLNA HCST IFITM1 RELB FGFR3 FASLG INSL5 FGF7 OAS1 IRF7 MSTN SEMA4F PDGFC AMHR2 ACTG1 IL6 ANGPT1 CYSLTR1 BPIFC GNRH1 CBL CD22 CSF3 TNFRSF25 CMTM3 CTSL DEFB104B CLEC4M DKK1 PSMD14 CCK PTGDR RAET1L S100A10 GDF9 WFIKKN1 KLRC1 IL6R NR2E3 DEFB104A MAVS IL13RA1 PROK2 BPIFB2 CCRL2 THRB PGLYRP4 INS-IGF2 LCN15 MAP3K8 IL21 HDGF CARD11 HLA-DRB5 DEFB132 CGB8 IL17RD FGF18 IL17RA LPA IL17RC TFRC CD244 RORB IL19 PROK1 INHBC NR0B2 TAPBP GNRH2 SECTM1 PAK5 LALBA NRG3 RBP2 KIR2DS4 IL15 NTF3 NR1D2 ULBP3 PDGFB IL31 OXT MYDGF ADIPOQ GHRHR RABEP2 CMTM2 PPARG IRF5 FGF21 ANGPTL6 ICAM2 ROBO3 EED CMTM4 SEMA6D HLA-F LYZ PCSK1 APOBEC3C TSLP DEFB106B SLC11A1 CCR9 CRIM1 BPIFA1 PLXNB3 PGRMC2 HBEGF FPR2 IFNA17 TYMP TNFSF13 SORT1 IFNA8 DEFB106A ESM1 GZMB DEFB115 PLSCR1 SERPIND1 CX3CR1 RXFP3 PTK2B PENK RLN3 SLIT1 HLA-DQA1 FCGR3B C5 SFTPA2 SEMA4A IL32 NFKBIA ESR2 IGK IKBKG TRHR RXRB TGFA GSK3B SLC40A1 FGF17 DEFB105B PSMD4 BMP3 CMA1 LEP LOC102723407 AMH BMP6 TNF SEMA3G SDC1 PLXNA4 MET ERAP1 PSMD1 SYK CXCR4 HSPA5 AQP9 GPR33 UBR1 SKIC2 PRL MX2 AVPR1A PAK2 FGF13 GDF11 CER1 NOX3 CSH2 HDAC1 CGA GDF1 MAPK1 PPP3R2 CRP SPP1 CXCL11 NLRX1 IL11 PPP3CB EPGN TLR2 KIR3DL1 PTH2R IL27 CCR1 IFNAR1 EDNRB CXCL14 NR2F1 BMP10 INHBB LEFTY2 CHP1 PTH IL1RAP PLAUR ADM TMPRSS6 TSHB CMTM6 SLC10A2 TGFBR3 CXCR5 TNFRSF18 CETP CRIPTO CCL22 NOX5 CD81 NR4A2 XCL2 ADIPOR2 IKBKE PTX3 RNASE3 MAP2K1 KLRC3 MICB CRABP2 DEFA6 CSF2 MSR1 CCL14 SH3BP2 PDYN VAV2 SEMA3D BTK CCL26 ADM2 PPP3CA TMSB4X HMGB1 FABP3 RARB CALCB MUC5AC CCL2 BLNK LIFR TRH IL2 NCOR2 SHC2 JUN INSL4 LEFTY1 NGFR BMP2 HLA-DMB HTR1A SHC3 DEFB129 TNFRSF19 PTAFR THBS1 LCN10 PIK3R3 DHX58 CMTM7 PRKCB NCK2 KIR2DS1 KIR2DL2 CMKLR1 ORM1 PPP3R1 NOD1 AIMP1 PSMD11 TANK HRAS NFATC3 PIK3R1 RXRA ESRRA CMTM1 CSF2RB CD4 PGR SOS1 S1PR1 RXFP2 HLA-DRB4 PSMC6 CSF1R NFKBIB HMOX1 HLA-B NRAS IL7 LACRT STC1 CDK4 HNF4A KNG1 SEMA5B UTS2B ULBP1 OPRL1 APOBEC3G MICA PAK3 PIK3CG CLEC11A PLAU IL5RA SAA1 IL12RB1 ZAP70 KLRK1 ECD FABP9 HRG PDCD1 ESRRB HTN3 COLEC10 TNFRSF1A PSPN RFX5 CX3CL1 NFKBIZ ARG2 MTNR1B GALR2 DLL4 CD1A PPARD IL37 ABCC4 SRC SCGB3A1 AZGP1 RIGI PTK2 TNFSF10 THPO IL33 PTGER2 IL1B VIPR2 ENG IL22 PRDX2 NR0B1 PAK4 NCR2 DEFB134 GHR S100A5 APOBEC3F S100A16 CD40 TEK KIR2DS3 AGTR2 ERAP2 FLT1 GPR17 DEFB136 PGF TRIM27 IFNA4 NFYA MAPK14 MASP1 IL1RN PIK3CB ANGPT4 NOD2 DEFB108B TRAF3 SEMA3F HLA-E BPIFA3 CALCR ILK PPARA LILRB3 CXCL9 LIMS1 IFNW1 IFNGR1 UCN3 IL20 CD209 CNTFR CRH CGB7 LANCL1 LCN6 CCL15 TNFRSF10B CCL18 RARG VGF RASGRP3 SSTR2 LRP1 FABP5 LHCGR PRDX1 CCR6 HLA-DOB PAEP CCL23 ELANE CCL4L1 CSPG5 INSR SLURP1 MANF CTLA4 HNF4G TACR1 BMP7 CSF2RA AKT1 CD28 IFNL2 TFR2 CMTM8 APOBEC3H APOBEC3A NR3C2 CSH1 BRD8 GMFB ARTN CMTM5 NEO1 FGF1 GAL OSM THRA IL38 SH2D1B TNFRSF10C HCK NRP1 ELAVL1 IL17B LAT INPP5D S100G DEFB127 CHUK CCL24 CXCL13 S100A13 DEFB131A CALCRL NCR1 CXCL2 PTGFR CHIT1 OPRK1 RAC1 IL2RG CNTF NR1H2 RNASE2 AGT TNFSF8 CXCL17 GNAI1 S100P TAFA2 CD3D DEFB103B GDF6 SEMA4D CSF1 IFNA5 IRF1 STING1 KIR2DL1 OBP2A PRKCG IL12A PSMD8 PF4 IFNK TNFSF4 CDNF SPAG11B CD1E NR2E1 TIE1 CAMP EBI3 UBXN1 PDIA2 PTPN6 CYLD IL18R1 WNT5A MLN TNFRSF8 OPRD1 AHNAK CD247 RHOA SEMA3B DEFB124 DEFA1B TAFA5 S100A3 TNFSF9 IRF9 CCL19 PPBP BMP8A IGF2 FGF11 OGFR C8G GALR3 EIF2AK2 NENF FGF16 CCL25 IL17A RELA SOCS3 TGFB1 CD3G SEMG2 GREM1 PTPN11 CXCR1 CHGB GH1 LMBR1 SEMA4B NR5A1 POMC ZC3HAV1L EDNRA OBP2B CKLF VDR
